Gene lists read by software from the paper's tables and supplementary files (Rummagene). Names were converted to human gene symbols, whatever the organism studied; row order is not kept.

Genes (11): NFE2L2, SLC31A1, PDHA1, LIPT1, PDHB, DBT, DLAT, ATP7A, MTF1, LIAS, FDX1
Column: 10565_2025_10030_MOESM5_ESM.docx-3-Cuproptosis-related_genes

Paper: PMC12011908
